Gene lists read by software from the paper's tables and supplementary files (Rummagene). Names were converted to human gene symbols, whatever the organism studied; row order is not kept.

Genes (5): ATP5PF, F3, F5, F7, F8
Column: elife-97144-data1.xlsx-Figure_3-mouse_ID_1

Paper: PMC11996175
